Paper: PMC4420114
Gene lists read by software from the paper's tables and supplementary files (Rummagene). Names were converted to human gene symbols, whatever the organism studied; row order is not kept.

Column: e-71-0o291.pdf-1-Unnamed_0
Genes (8): C2, C3, C4A, C5, C6, C7, HMX1, RLN2
